Paper: PMC9886283 (part 1 of 238)
Gene lists read by software from the paper's tables and supplementary files (Rummagene). Names were converted to human gene symbols, whatever the organism studied; row order is not kept.

Column: DataSheet1.CSV--Target_name_a
Caption: Click here for additional data file
Genes (2387): ABCB4 ABCC9 ABCF1 ABL1 ACACA ACACB ACADSB ACAN ACE ACHE ACKR3 ACO2 ACSL1 ACTA1 ACVR1 ADA ADAM15 ADAM28 ADCY3 ADGRA1 ADGRE1 ADGRF1 ADGRG1 ADGRL1 ADK ADNP2 ADO ADORA1 ADORA2A ADORA2B ADORA3 ADRA1A ADRA1B ADRA1D ADRA2A ADRA2B ADRA2C ADRB1 ADRB2 ADRB3 AFF4 AFP AGL AGO3 AGPAT1 AGT AGTR1 AHR AIFM1 AIM2 AK1 AK3 AKAP11 AKAP8L AKAP9 AKR1A1 AKR1B1 AKR1C2 AKR1C3 AKT1 AKT2 AKT3 ALDH1A1 ALDH1A2 ALDH1A3 ALDH2 ALDH3A1 ALDH4A1 ALDH5A1 ALDH6A1 ALDH9A1 ALDOC ALG5 ALK ALMS1 ALOX12 ALOX5 ALX1 AMIGO3 ANKRD10 ANKRD37 ANKRD49 ANO1 ANO10 ANP32E ANPEP ANXA1 ANXA3 AOC3 AOX1 AP2A2 AP2M1 APBB2 APEX1 APOA1 APOH APOM APOO APP APRT AR AREL1 ARF4 ARFGAP1 ARFIP2 ARG1 ARG2 ARGLU1 ARHGAP35 ARHGDIB ARHGEF2 ARHGEF5 ARID3A ARL1 ARNT ARNT2 ARPC1A ARPC3 ASCC3 ASF1A ASF1B ASGR2 ASIC1 ASIC2 ASIC3 ASRGL1 ATF4 ATF6 ATG16L1 ATG16L2 ATG3 ATG4A ATIC ATM ATOX1 ATP11B ATP1A1 ATP1A2 ATP1A3 ATP1A4 ATP1B1 ATP1B2 ATP1B3 ATP1B4 ATP2A1 ATP2A2 ATP2B1 ATP4A ATP5F1C ATP5F1D ATP5MG ATP5PD ATP6AP1 ATP6V0B ATP6V0C ATP6V1D ATR AURKA AURKAIP1 AURKB AURKC AVPR1B AVPR2 AXIN2 AXL B2M B4GALNT1 B4GALT1 B4GALT3 B4GALT4 BACE1 BACH1 BAG3 BAG6 BAX BAZ1B BAZ2B BBS9 BCCIP BCHE BCKDK BCL2 BCL2A1 BCL2L1 BCL2L11 BCL2L2 BCL3 BCL6 BCL6B BCL7B BCR BDKRB2 BECN1 BHMT BHMT2 BICRA BID BIK BIRC5 BIRC6 BLCAP BLM BLMH BLOC1S1 BLVRA BMAL1 BMI1 BMP2 BMP4 BMPR1A BMX BNIP1 BPHL BRAF BRAP BRCA1 BRCA2 BRD2 BRD8 BRPF1 BRPF3 BTG2 BTK BUB1 BUB1B BUB3 C1QBP C1S C2 C2CD2 C5 CA1 CA12 CA14 CA2 CA4 CA5A CA6 CA7 CA9 CAB39 CACNA1A CACNA1B CACNA1C CACNA1D CACNA1F CACNA1G CACNA1H CACNA1I CACNA1S CACNA2D1 CACNA2D2 CACNA2D3 CACNB1 CACNB2 CACNB3 CACNB4 CACNG1 CAD CALM1 CALM2 CALML6 CALR CALU CALY CAMK2A CAMK2D CAMKK1 CAPG CAPNS2 CAPSL CARD10 CARD9 CASK CASP14 CASP3 CASP6 CASP7 CASP9 CAT CATSPER1 CATSPER2 CATSPER3 CATSPER4 CAVIN1 CBFA2T3 CBLB CBR3 CBS CBX6 CBX7 CCDC86 CCKAR CCKBR CCL20 CCNA1 CCNB1 CCNB2 CCNC CCND1 CCND3 CCNE1 CCNE2 CCNG1 CCP110 CCR5 CCRL2 CCT7 CD14 CD19 CD2BP2 CD40 CD44 CD55 CD59 CD83 CDA CDC123 CDC20 CDC25A CDC25B CDC25C CDC37 CDC42 CDCA7L CDK1 CDK11B CDK2 CDK4 CDK5 CDK5R1 CDK6 CDK7 CDK8 CDK9 CDKAL1 CDKL4 CDKN1A CDKN1B CDKN1C CDKN2A CDKN2B CEBPA CEBPB CEBPG CEBPZ CELSR2 CELSR3 CENPE CEP43 CEP55 CEP57 CEP72 CERK CERS4 CES1 CETN2 CETN3 CFB CFLAR CFTR CHAC1 CHEK1 CHEK2 CHIA CHIC2 CHKA CHKB CHMP2A CHN1 CHRAC1 CHRM1 CHRM2 CHRM3 CHRM4 CHRM5 CHRNA10 CHRNA2 CHRNA3 CHRNA4 CHRNA5 CHRNA6 CHRNA7 CHRNA9 CHRNB1 CHRNB2 CHRNB3 CHRNB4 CHRND CHRNE CHRNG CHUK CIAO3 CISH CKB CKS1B CLASRP CLCN5 CLCN7 CLCNKA CLCNKB CLEC16A CLK1 CLK3 CLK4 CLN3 CLOCK CLPB CLPP CLTC CMPK1 CNOT3 CNOT4 CNOT7 CNOT8 CNR1 CNR2 COG4 COG7 COL13A1 COMT COP1 COPA COPB2 COPS2 COPZ1 COQ3 COQ8A COQ8B CORO1A COXFA4 CP CPNE3 CPSF4 CPT1A CPT1B CPT2 CRADD CRAT CREB1 CREB3L1 CREB3L2 CREB3L4 CREBBP CREG1 CRELD2 CRK CRKL CROT CRTAP CRY1 CRYAA CRYZ CSAD CSF1 CSF1R CSF2RB CSK CSNK1A1 CSNK1A1L CSNK1D CSNK1E CSNK1G2 CSNK1G3 CSNK2A1 CSNK2B CSRP1 CTCF CTDSP1 CTH CTLA4 CTNNAL1 CTNNB1 CTNNBIP1 CTNS CTPS1 CTRB1 CTSB CTSK CTSL CTTN CXADR CXCL1 CXCL2 CXCR2 CXCR4 CYB561 CYB5A CYB5B CYCS CYP11A1 CYP11B1 CYP11B2 CYP19A1 CYP1A2 CYP1B1 CYP24A1 CYP2A6 CYP2B6 CYP2C19 CYP2C8 CYP2D6 CYP2E1 CYP2J2 CYP3A4 CYP3A5 CYP3A7 CYP51A1 CYSLTR1 CYSLTR2 CYTH1 DACH2 DAGLA DAGLB DARS1 DAXX DBH DBI DCK DCLRE1B DCPS DCTN6 DCUN1D4 DDB1 DDB2 DDIT3 DDIT4 DDOST DDR1 DDR2 DDX10 DDX49 DDX5 DECR1 DEK DERL1 DFFA DGKA DGKD DHCR7 DHFR DHODH DHRS2 DHRS3 DHRS7 DHX16 DHX29 DHX8 DIABLO DICER1 DIDO1 DIPK1A DKC1 DLGAP5 DLX2 DLX3 DMD DMRTB1 DMTF1 DNA2 DNAJA3 DNAJB2 DNAJB6 DNAJB9 DNAJC1 DNAJC12 DNAJC15 DNMT1 DNMT3B DNPEP DNTTIP2 DPF1 DPP4 DR1 DRC8 DRD1 DRD2 DRD3 DRD4 DRD5 DROSHA DTNA DTX1 DTX2 DTX3L DUSP1 DUSP14 DUSP22 DUSP7 DUSP9 DUT DVL2 DYRK1A DYRK3 E2F1 E2F5 E2F6 E2F8 EAPP EBF1 EBP ECD ECH1 ECSIT EDEM1 EDN1 EDNRA EDNRB EED EFCAB14 EFNB2 EFNB3 EGFR EGR1 EHMT1 EIF2AK1 EIF2AK2 EIF2AK3 EIF2B2 EIF2B3 EIF2S1 EIF2S2 EIF3H EIF6 ELANE ELAVL1 ELF1 ELF3 ELK1 EMD ENO1 ENOPH1 ENOSF1 ENPP1 ENTPD1 ENTPD2 ENTPD3 ENTPD6 EP300 EPAS1 EPB41L2 EPC1 EPCAM EPHA2 EPHA3 EPHA4 EPHA7 EPHB2 EPHB4 EPHB6 EPHX1 EPN2 ERAP1 ERBB2 ERBB3 ERBB4 ERCC1 ERCC2 ERCC4 ERCC5 ERCC6L ERGIC1 ERGIC2 ERH ERLIN1 ESPL1 ESR1 ESR2 ESRRA ESRRB ESRRG ESS2 ESYT1 ETFA ETFB ETNK1 ETS2 ETV1 ETV4 ETV5 EWSR1 EXOSC4 EXOSC8 EXT1 EXT2 EZH1 EZH2 F10 F11 F12 F2 F2R F2RL1 F9 FADS1 FADS2 FADS3 FAH FAM3C FANCF FANCG FAP FAS FASLG FASN FAT1 FBRS FBXL19 FBXO21 FBXO5 FBXO7 FCGR2A FDFT1 FDPS FDX1 FDX2 FDXR FECH FEN1 FER FES FEZ2 FFAR1 FFAR4 FGA FGB FGF2 FGF9 FGFR1 FGFR2 FGFR3 FGFR4 FGFRL1 FGG FHL2 FKBP3 FLI1 FLT1 FLT3 FLT4 FNTA FNTB FOLR1 FOS FOSL1 FOXA1 FOXA3 FOXF2 FOXJ3 FOXM1 FOXN3 FOXO1 FOXO3 FOXO4 FOXQ1 FOXR1 FPGS FPR1 FRAT1 FRAT2 FST FUS FXYD2 FZD2 FZD4 FZD5 FZD6 FZD7 G3BP1 G6PC1 G6PD GAA GABARAPL1 GABBR1 GABBR2 GABRA1 GABRA2 GABRA3 GABRA4 GABRA5 GABRA6 GABRB1 GABRB2 GABRB3 GABRD GABRE GABRG1 GABRG2 GABRG3 GABRP GABRQ GABRR1 GABRR2 GABRR3 GADD45A GADD45B GAK GALC GALE GALNS GALT GAMT GARRE1 GAS6 GAS7 GAST GATA1 GATA2 GATA3 GATA6 GATAD1 GATAD2A GATAD2B GBF1 GBGT1 GBP2 GCA GCAT GCDH GCGR GCK GCLM GDI1 GDPD5 GET3 GFOD1 GFOD2 GFRA1 GGCX GGPS1 GHR GHSR GIPC1 GIT1 GLA GLDC GLI1 GLI3 GLIS3 GLRA1 GLRA2 GLRA3 GLRB GMDS GMEB1 GMEB2 GMNN GMPR2 GMPS GNA11 GNA12 GNAI1 GNAI2 GNAQ GNE GNG5 GNG8 GNGT2 GNPTAB GNRH1 GNRHR GPATCH8 GPBAR1 GPC1 GPER1 GPR101 GPR119 GPR137 GPR139 GPR141 GPR150 GPR151 GPR152 GPR153 GPR156 GPR160 GPR176 GPR179 GPR19 GPR34 GPR35 GPR37 GPR39 GPR55 GPR62 GPR78 GPR83 GPRC5A GPRC5C GPRC6A GPSM2 GPX1 GPX2 GPX3 GPX4 GPX7 GRB2 GREB1 GRIA1 GRIA2 GRIA3 GRIA4 GRIK1 GRIK2 GRIN1 GRIN2A GRIN2B GRIN2C GRIN2D GRIN3A GRIN3B GRK5 GRM1 GRM2 GRM3 GRM4 GRM5 GSDMB GSK3A GSK3B GSTP1 GTF2F2 GTF2H2 GTF2H3 GTF3C2 GUCY1A1 GUCY1B1 GUK1 GUSB GYG1 GYS1 H2AZ2 H2BC12 H2BC5 HACD3 HADH HAGH HAL HARS1 HAT1 HAVCR1 HBE1 HBP1 HCAR1 HCAR2 HCFC1 HCFC2 HCK HCN1 HCN2 HCN3 HCN4 HCRTR1 HCRTR2 HDAC1 HDAC10 HDAC11 HDAC2 HDAC3 HDAC4 HDAC5 HDAC6 HDAC7 HDAC8 HDAC9 HDGFL3 HEATR1 HERC6 HERPUD1 HES5 HEXB HGS HHEX HIC2 HIF1A HIF1AN HIPK1 HLA-A HLA-DMB HLA-DPA1 HLA-DPB1 HLA-DQA1 HLA-DQB1 HLA-DRB3 HLA-DRB4 HLA-DRB5 HLCS HLF HMBOX1 HMGA1 HMGB1 HMGB3 HMGB4 HMGCR HMGCS1 HMGCS2 HMGN3 HMGN4 HMGN5 HMMR HMOX2 HNF1B HNF4A HNF4G HOMEZ HOPX HORMAD2 HOXA1 HOXA10 HOXA2 HOXA5 HOXA6 HOXA9 HOXB2 HOXB4 HOXB5 HOXB7 HOXC10 HOXC9 HPD HPGD HPSE HRAS HRH1 HRH2 HRH3 HRH4 HS2ST1 HS3ST3A1 HSD11B1 HSD17B1 HSD17B10 HSD17B11 HSD17B2 HSD17B7 HSD17B8 HSF1 HSF2 HSF5 HSP90AB1 HSP90B1 HSPA14 HSPA1A HSPA1B HSPA2 HSPA5 HSPA8 HSPA9 HSPD1 HSPG2 HTATIP2 HTATSF1 HTR1A HTR1B HTR1D HTR1E HTR1F HTR2A HTR2B HTR2C HTR3A HTR3B HTR4 HTR5A HTR6 HTR7 HTRA1 HYAL2 HYOU1 IARS2 ICAM1 ID1 ID2 IDH1 IDH3A IDH3B IDO1 IFI16 IFI30 IFNAR2 IFNB1 IFNG IFNGR1 IFNGR2 IGBP1 IGF1 IGF1R IGF2BP1 IGF2BP2 IGF2R IGFBP2 IGFBP3 IGFBP6 IGFBP7 IGHMBP2 IHH IKBKB IKZF5 IL10 IL10RB IL11RA IL12A IL12B IL13RA1 IL15 IL18RAP IL1R1 IL1R2 IL1RAP IL2 IL20 IL23R IL2RB IL4 IL4R IL5 IL5RA IL6 IL6ST ILF2 IMPA1 IMPA2 IMPDH1 IMPDH2 ING3 INHBE INPP4B INPP5D INPPL1 INS INSIG1 INSR INTS3 IP6K2 IPO4 IQGAP1 IRF1 IRF3 IRF5 IRF6 IRF7 IRF9 IRGM IRS1 IRS2 ISG20 ISL1 ISOC1 ISX ITFG1 ITGA1 ITGA2 ITGA3 ITGAV ITGB1 ITGB3 ITGB5 ITK ITPK1 ITPKA ITPR1 ITPR2 ITSN1 JADE3 JAK1 JAK2 JAK3 JAZF1 JMJD6 JOSD1 JUN JUNB KARS1 KAT2B KAT5 KAT6A KAT6B KAT7 KCNA1 KCNA10 KCNA3 KCNA5 KCNA7 KCND2 KCND3 KCNG1 KCNH1 KCNH2 KCNJ1 KCNJ10 KCNJ11 KCNJ12 KCNJ5 KCNJ8 KCNK1 KCNK2 KCNK3 KCNK9 KCNMA1 KCNN1 KCNN2 KCNN3 KCNN4 KCNQ1 KCNQ2 KCNQ3 KCNQ4 KCNQ5 KCNT1 KCNT2 KCNU1 KCTD12 KCTD16 KCTD5 KCTD8 KDELR3 KDM3A KDM4A KDM4B KDM4C KDM5A KDM5B KDM6B KDR KEAP1 KHDRBS1 KIAA0753 KIF11 KIF14 KIF5B KIT KITLG KLF2 KLF3 KLF4 KLF7 KLHDC2 KLHL21 KLK6 KLRC1 KMT2A KMT2C KNDC1 KNG1 KPNB1 KRAS KREMEN1 KRT12 KRT19 KRT25 KRT26 KRT7 KSR2 KTN1 LAMA3 LAMP2 LARS1 LARS2 LBR LCK LCMT1 LDHA LDHB LDLR LEF1 LGALS3 LGALS8 LGR4 LGR5 LGR6 LHX2 LHX9 LIAS LIF LIG1 LIMK2 LIN28B LIPA LIPC LIPE LIPF LIPG LIPH LIPT1 LMNA LMNB2 LMO4 LNPEP LPAR1 LPAR2 LPAR3 LPAR5 LPAR6 LPL LPXN LRAT LRP10 LRRC18 LRRC32 LRRC40 LRRC41 LRRK1 LRRK2 LRSAM1 LSM2 LSM5 LSM6 LSR LTA4H LTB4R LTBR LTK LYN LYPLA1 LZIC MACF1 MAD2L1BP MAF MAFG MAGED1 MALT1 MAN2A2 MAN2B1 MAOA MAOB MAP2 MAP2K1 MAP2K2 MAP2K4 MAP2K5 MAP2K6 MAP2K7 MAP3K1 MAP3K14 MAP3K2 MAP3K4 MAP3K5 MAP3K7 MAP3K8 MAP4 MAP4K4 MAP4K5 MAP7 MAPK1 MAPK10 MAPK11 MAPK12 MAPK13 MAPK14 MAPK3 MAPK7 MAPK8 MAPK8IP1 MAPK9 MAPKAPK2 MAPKAPK3 MAPKAPK5 MAPT MARK4 MAS1L MAST2 MAST4 MAT1A MAT2A MAX MBNL2 MBTPS1 MCCC1 MCCC2 MCHR2 MCL1 MCM3 MCM6 MCM8 MCOLN1 MDH1 MDH2 MDM2 MDM4 ME1 ME2 ME3 MED1 MED12L MED15 MED21 MED26 MED28 MED4 MEF2C MELK MEN1 MEOX2 MESP1 MEST MET METAP2 METTL1 METTL14 METTL4 MFHAS1 MGAM MGAT1 MGMT MGST2 MICALL1 MIF MITF MIXL1 MKNK1 MKNK2 MKX MLEC MLH1 MLLT10 MLLT6 MMP1 MMP12 MMP13 MMP14 MMP2 MMP25 MMP3 MMP7 MMP8 MMP9 MNAT1 MOK MORF4L1 MORF4L2 MPDZ MPHOSPH9 MPI MPZL1 MRGPRF MRGPRX1 MRGPRX2 MRGPRX3 MRGPRX4 MRPL18 MSH2 MSH5 MSL3 MSMO1 MSRA MST1R MSX1 MTA3 MTAP MTERF3 MTF2 MTHFD1 MTNR1B MTOR MTR MTRR MTSS1 MTX2 MXD3 MXD4 MXI1 MYBL2 MYC MYCN MYD88 MYLIP MYLK MYLK2 MYNN MYO10 NAA25 NAB1 NAB2 NAE1 NAGA NAMPT NARS1 NASP NAT1 NAT10 NBN NBR1 NCAPD2 NCOA1 NCOA2 NCOA3 NCOA4 NCOR2 NDFIP1 NDRG1 NDUFA1 NDUFA5 NDUFA9 NDUFAB1 NDUFAF4 NDUFB1 NDUFB3 NDUFB7 NDUFB8 NDUFC2 NDUFS3 NDUFS4 NDUFS7 NDUFV2 NECTIN2 NEK6 NEK7 NEK9 NELFE NET1 NFAT5 NFATC2 NFE2L1 NFIB NFKB1 NFKB2 NFKBIA NFKBIB NFKBIE NFRKB NFYB NGRN NIFK NIPSNAP1 NISCH NIT1 NKIRAS1 NKX2-1 NKX2-3 NME4 NME9 NMI NNT NOD1 NOL3 NOLC1 NOS1 NOS2 NOSIP NOTCH1 NOTCH2 NOX1 NOX3 NPBWR1 NPC1 NPC1L1 NPEPL1 NPEPPS NPFFR2 NPRL2 NPSR1 NPTN NPY1R NPY5R NQO1 NQO2 NR0B1 NR0B2 NR1D2 NR1H2 NR1H3 NR1H4 NR1I2 NR1I3 NR2C2 NR2F2 NR2F6 NR3C1 NR3C2 NR4A1 NR5A1 NR5A2 NRAS NRBF2 NRBP1 NRG1 NRIP1 NSD1 NT5C2 NT5E NTAN1 NTRK1 NTRK2 NTSR1 NUCB2 NUCKS1 NUDT5 NUDT6 NUDT9 NUMA1 NUMB NUP62 NUP88 NUP93 NUSAP1 NVL NXF1 OAT OAZ1 OAZ2 ODC1 OGDH OGG1 OPA1 OPN3 OPN4 OPN5 OPRD1 OPRK1 OPRL1 OPRM1 OR52B2 OR5W2 ORC1 ORM1 ORMDL3 OSMR OSR2 OTUD3 OTUD7A OTX1 OVCA2 OVOL2 OXER1 OXSR1 OXT OXTR P2RX1 P2RX7 P2RY12 P2RY8 P3H2 P4HA1 P4HA2 P4HB P4HTM PACSIN3 PAF1 PAH PAICS PAK1 PAK2 PAM PAN2 PANK2 PANX2 PANX3 PAPOLA PAPSS1 PARK7 PARL PARN PARP1 PARP10 PARP15 PARP2 PARP3 PARP4 PBK PBX4 PBXIP1 PCBD1 PCCA PCGF1 PCGF3 PCGF5 PCGF6 PCK1 PCSK9 PDAP1 PDCD2 PDE10A PDE1A PDE1B PDE1C PDE3A PDE3B PDE4A PDE4B PDE4C PDE4D PDE5A PDE6A PDE6B PDE6C PDE6G PDE6H PDE7A PDE7B PDE8A PDE8B PDE9A PDGFRA PDGFRB PDHA1 PDHX PDIA4 PDK1 PDPK1 PDS5A PDS5B PDX1 PEBP1 PEPD PER2 PEX13 PFAS PFDN2 PFKFB3 PFKL PGBD1 PGF PGK1 PGR PGRMC1 PHACTR1 PHB1 PHB2 PHF1 PHF10 PHF11 PHF19 PHF2 PHF21B PHF23 PHF5A PHGDH PHKA1 PHKB PHKG2 PHLPP1 PHRF1 PHTF1 PHYH PI4K2B PI4KA PI4KB PIAS1 PIAS2 PIAS3 PIGA PIH1D1 PIK3C2A PIK3C3 PIK3CA PIK3CB PIK3CD PIK3CG PIK3R1 PIK3R4 PIM1 PIM3 PIN1 PIP4K2C PIPOX PISD PITPNA PJA2 PKD2 PKD2L1 PKIA PKIG PKM PKN1 PKN2 PLA2G1B PLA2G2A PLA2G2C PLA2G2D PLA2G4A PLAAT4 PLAU PLAUR PLCB1 PLCB2 PLCB3 PLCD1 PLCG1 PLCG2 PLCL1 PLD1 PLK1 PLK2 PLK3 PLK4 PLOD2 PLOD3 PLP2 PLPP1 PLPP3 PLSCR1 PLSCR3 PLXNA1 PLXNA2 PMAIP1 PMF1 PML PMM2 PMPCB PMS1 PNKP PNLDC1 PNLIP PNN PNPO PNRC1 POFUT1 POLA1 POLB POLD4 POLG POLR1C POLR2A POLR2C POLR2D POLR2E POLR2F POLR2H POLR2I POLR2K POLR3B POLR3C POLR3F POLR3K POLRMT PON3 POP4 POT1 POU2AF1 POU5F1 POU5F2 PPARA PPARD PPARG PPARGC1B PPAT PPFIBP2 PPIB PPIC PPIE PPIF PPIH PPM1D PPM1L PPP1CC PPP1R14B PPP2CA PPP2R1A PPP2R3A PPP3R1 PPP4C PPP4R1 PPT1 PQBP1 PRAF2 PRCC PRCP PRDM1 PRDM4 PRDM7 PRDX1 PRDX5 PREB PREP PRKAA1 PRKAA2 PRKAB1 PRKAB2 PRKACA PRKAR1A PRKAR2A PRKCA PRKCB PRKCD PRKCE PRKCG PRKCI PRKCQ PRKD2 PRKDC PRL PRLHR PRLR PRMT2 PRNP PROC PROCR PROKR1 PROX1 PRPF4 PRPF6 PRPSAP2 PRR15L PRSS2 PRSS3 PRUNE1 PSEN1 PSEN2 PSMA1 PSMA3 PSMA5 PSMA8 PSMB1 PSMB10 PSMB2 PSMB5 PSMB7 PSMB8 PSMB9 PSMD1 PSMD2 PSMD3 PSMD4 PSMD5 PSMD9 PSME1 PSMF1 PSPH PTAFR PTCH1 PTDSS1 PTGDR PTGDR2 PTGER1 PTGER2 PTGER3 PTGER4 PTGFR PTGIR PTGR1 PTGS1 PTGS2 PTK2B PTMS PTP4A1 PTP4A3 PTPA PTPN11 PTPN12 PTPN2 PTPN6 PTPRF PUM2 PUS7L PVR PWP1 PXK PYCR1 PYCR3 QDPR QPRT QRSL1 QTMAN RAB11A RAB1B RAB23 RAB27A RAB3GAP1 RAB4A RAB5A RAB7A RAC1 RAD23B RAD50 RAD51 RAD54L RAD9A RAF1 RALBP1 RALGDS RAMP1 RAN RANBP9 RAP1A RARA RARB RARG RARRES1 RASA1 RASD1 RASGRP1 RASGRP4 RASSF2 RASSF5 RAVER1 RB1 RBBP4 RBBP6 RBBP7 RBCK1 RBKS RBL2 RBM15B RBM34 RBMS1 RBMX RBP1 RBP3 RBPJ RBX1 RCCD1 RCHY1 RDH11 RDH12 RDH13 RDH14 RDH5 RDH8 RDX REL RELA REN RET RETSAT RFC2 RFC5 RFK RFX4 RFX5 RFXANK RGS16 RGS19 RGS2 RHO RHOB RHOBTB1 RHOD RIDA RIOK2 RIOK3 RIPK2 RIPK3 RIPK4 RIT1 RLBP1 RNASE4 RNASET2 RND3 RNF11 RNF125 RNF14 RNF166 RNF186 RNF5 RNLS ROCK1 ROCK2 RORA RORB RORC ROS1 RPA1 RPA2 RPA3 RPF1 RPL10L RPL11 RPL13A RPL15 RPL19 RPL23 RPL23A RPL26L1 RPL3 RPL37 RPL39L RPL7 RPL8 RPN1 RPN2 RPS10 RPS13 RPS14 RPS15A RPS16 RPS19 RPS2 RPS27A RPS3 RPS3A RPS5 RPS6 RPS6KA1 RPS6KA2 RPS6KA3 RPS6KA4 RPS6KA6 RPS6KB1 RPS6KL1 RPS7 RPS9 RPTOR RRAGB RRAGC RRAGD RRM1 RRM2 RRM2B RRP12 RRP1B RRP8 RRS1 RSL24D1 RSPH1 RSU1 RTCA RTEL1 RTN2 RUFY1 RUNX1 RUVBL1 RUVBL2 RXRA RXRB RXRG RYK RYR1 RYR2 RYR3 S100A11 S100A4 S100A6 S100P S100Z SACM1L SAP18 SAT1 SATB1 SATB2 SC5D SCAF8 SCARB1 SCCPDH SCN10A SCN11A SCN1A SCN1B SCN2A SCN2B SCN3A SCN3B SCN4A SCN4B SCN5A SCN8A SCN9A SCNN1A SCNN1B SCNN1D SCNN1G SCYL3 SDHD SEC16A SEC24C SEC24D SEC61A2 SELP SENP2 SENP5 SENP6 SERPINA5 SERPINA6 SERPINA7 SERPINB2 SERPINB5 SERPINH1 SERTAD3 SESN1 SET SETD1B SETD7 SF1 SF3B1 SFPQ SGCB SGK1 SHH SI SIAH2 SIGMAR1 SIK3 SIM2 SIN3A SIRPG SIRT1 SIRT2 SIRT3 SIRT5 SIRT7 SIX2 SIX4 SKIC2 SKP2 SLC10A1 SLC12A1 SLC12A2 SLC12A3 SLC12A4 SLC12A5 SLC16A1 SLC16A2 SLC16A3 SLC16A4 SLC16A5 SLC16A6 SLC18A1 SLC18A2 SLC1A4 SLC1A5 SLC1A6 SLC22A12 SLC22A2 SLC22A4 SLC22A5 SLC25A1 SLC25A10 SLC25A14 SLC25A15 SLC25A20 SLC25A22 SLC25A24 SLC25A28 SLC25A4 SLC25A5 SLC25A6 SLC27A3 SLC29A1 SLC29A2 SLC2A1 SLC2A4RG SLC30A2 SLC35A1 SLC35A3 SLC35F2 SLC36A1 SLC36A4 SLC37A4 SLC38A2 SLC38A3 SLC39A6 SLC39A8 SLC3A1 SLC47A1 SLC52A2 SLC6A11 SLC6A12 SLC6A13 SLC6A14 SLC6A2 SLC6A3 SLC6A4 SLC6A9 SLC7A1 SLC7A9 SLC9A1 SLCO1B1 SLCO1B3 SMAD2 SMAD3 SMAD4 SMAD7 SMARCA4 SMARCAD1 SMARCB1 SMARCC1 SMARCC2 SMARCD2 SMC1A SMC4 SMG7 SMNDC1 SMO SMURF1 SMURF2 SNAI2 SNAPC1 SNAPC4 SNF8 SNRK SNRPA SNRPD1 SNW1 SOAT1 SOAT2 SOCS1 SOD1 SOD2 SORD SORT1 SOS2 SOX10 SOX11 SOX2 SOX3 SOX4 SP100 SP140 SPAG4 SPAG7 SPARC SPDEF SPHK1 SPIC SPIRE2 SPP1 SPR SPRED2 SPRY2 SPRY4 SPTAN1 SPTLC1 SPTLC2 SPTLC3 SQLE SQOR SRC SRD5A1 SRD5A2 SREBF1 SREBF2 SRF SRGAP2 SRM SRP14 SRPRB SRSF2 SRSF3 SRSF4 SS18L1 SSB SSBP2 SSTR1 SSTR2 SSTR3 SSTR5 SSX2 SSX3 ST13 ST3GAL5 ST7 STAM STAM2 STAMBP STAT1 STAT3 STAT4 STAT6 STIL STK10 STK11 STK16 STK17A STK24 STK25 STK3 STK33 STK36 STK38L STK39 STMN1 STRADB STRN4 STX1A STX4 STXBP1 STXBP2 SUB1 SUCLA2 SUCLG2 SUFU SULT1A2 SULT1A3 SULT2B1 SUOX SUPT16H SUPT5H SUPV3L1 SUV39H1 SUZ12 TENT4A TLCD3A TMEM131L VEGFD WASHC5 WHR1 WHRN YBX3

Column: DataSheet1.CSV--Target_name_b
Caption: Click here for additional data file
Genes (2339): A2M AATF ABAT ABCA1 ABCA5 ABCB1 ABCB4 ABCB6 ABCC2 ABCC4 ABCC5 ABCC8 ABCC9 ABCF1 ABCF2 ABCF3 ABCG2 ABCG5 ABCG8 ABHD4 ABL1 ABL2 ACAA1 ACACA ACACB ACAD8 ACADM ACADS ACADSB ACAN ACAT2 ACBD3 ACD ACE ACHE ACKR3 ACO2 ACSL1 ACSL3 ACSL4 ACTA1 ACTB ACTN1 ACVR1 ACY1 ADA ADAM15 ADAM17 ADAM28 ADAR ADAT1 ADCY2 ADCY3 ADCY9 ADGRA1 ADGRE1 ADGRF1 ADGRF3 ADGRG1 ADH6 ADK ADNP2 ADO ADORA1 ADORA2A ADORA2B ADORA3 ADRA1A ADRA1B ADRA1D ADRA2A ADRA2B ADRA2C ADRB1 ADRB2 ADRB3 ADSS2 AFF4 AFG3L2 AFP AGL AGO3 AGPAT1 AGT AGTR1 AGTR2 AHR AIFM1 AIM2 AIMP2 AK1 AK2 AK3 AK4 AKAP11 AKAP17A AKAP8 AKAP8L AKAP9 AKR1A1 AKR1B1 AKR1C2 AKR1C3 AKR7A2 AKT1 AKT2 AKT3 ALB ALDH1A1 ALDH1A2 ALDH1A3 ALDH2 ALDH3A1 ALDH3B1 ALDH4A1 ALDH5A1 ALDH6A1 ALDH9A1 ALDOA ALDOC ALG5 ALK ALMS1 ALOX12 ALOX5 ALX1 AMDHD2 AMIGO3 AMY2A ANKRD10 ANKRD37 ANKRD49 ANO1 ANO10 ANP32E ANPEP ANXA1 ANXA3 ANXA7 AOC3 AOX1 AP2A2 AP2M1 APBB2 APEX1 APOA1 APOB APOE APOH APOM APOO APP APRT AR ARAP1 AREL1 ARF4 ARF6 ARFGAP1 ARFIP2 ARFRP1 ARG1 ARG2 ARGLU1 ARHGAP1 ARHGAP35 ARHGDIB ARHGEF11 ARHGEF2 ARHGEF5 ARHGEF6 ARID3A ARL1 ARL3 ARNT ARNT2 ARPC1A ARPC3 ARPC4 ARPC5 ARPP19 ARX ASCC3 ASF1A ASF1B ASGR2 ASIC1 ASIC2 ASIC3 ASL ASMTL ASPH ASRGL1 ATF1 ATF3 ATF6 ATG16L1 ATG16L2 ATG3 ATG4A ATG7 ATIC ATM ATMIN ATOX1 ATP11B ATP1A1 ATP1A2 ATP1A3 ATP1A4 ATP1B1 ATP1B2 ATP1B3 ATP1B4 ATP2A1 ATP2A2 ATP2B1 ATP4A ATP5F1C ATP5F1D ATP5MG ATP5PD ATP6AP1 ATP6V0B ATP6V0C ATP6V1A ATP6V1D ATR AURKA AURKAIP1 AURKB AURKC AVPR1A AVPR1B AVPR2 AXIN2 AXL B2M B3GAT3 B4GALNT1 B4GALT1 B4GALT3 B4GALT4 BACE1 BACE2 BACH1 BAG1 BAG3 BAG6 BAK1 BAMBI BATF3 BAX BAZ1B BAZ2B BBS9 BCCIP BCHE BCKDK BCL2 BCL2A1 BCL2L1 BCL2L11 BCL2L13 BCL2L2 BCL6 BCL6B BCL7B BCL9 BCR BDKRB2 BECN1 BHMT BHMT2 BICRA BID BIK BIRC5 BIRC6 BLM BLMH BLOC1S1 BLVRA BMAL1 BMP2 BMP4 BMPR1A BMX BNIP1 BNIPL BPHL BRAF BRAP BRCA1 BRCA2 BRD2 BRD8 BRPF1 BRPF3 BTG2 BTK BTRC BUB1 BUB1B BUB3 C1QBP C1QTNF6 C1S C2 C2CD2 C3 C5 CA1 CA12 CA14 CA2 CA4 CA5A CA6 CA7 CA9 CAB39 CACNA1A CACNA1B CACNA1C CACNA1D CACNA1F CACNA1G CACNA1H CACNA1I CACNA1S CACNA2D1 CACNA2D2 CACNA2D3 CACNB1 CACNB2 CACNB3 CACNB4 CACNG1 CAD CALM1 CALM2 CALML6 CALR CALU CALY CAMK2A CAMK2D CAMKK1 CAPG CAPN1 CAPNS2 CAPSL CARD10 CARD9 CASK CASP10 CASP14 CASP3 CASP6 CASP7 CASP8 CASP9 CAT CATSPER1 CATSPER2 CATSPER3 CATSPER4 CAVIN1 CBFA2T3 CBFB CBLB CBR3 CBS CBX6 CBX7 CCDC85B CCDC86 CCKAR CCKBR CCL20 CCNA1 CCNB1 CCNB2 CCNC CCND1 CCND3 CCNE1 CCNE2 CCNG1 CCNG2 CCNL1 CCP110 CCR5 CCRL2 CCT7 CD14 CD19 CD2BP2 CD40 CD44 CD55 CD59 CD81 CD83 CDA CDC123 CDC20 CDC25A CDC25B CDC25C CDC37 CDC42 CDC7 CDCA7L CDH11 CDIPT CDK1 CDK11B CDK19 CDK2 CDK4 CDK5 CDK5R1 CDK6 CDK7 CDK8 CDK9 CDKAL1 CDKL4 CDKN1A CDKN1C CDKN2A CDKN2B CDX1 CEBPA CEBPB CEBPD CEBPG CEBPZ CELSR2 CELSR3 CENPE CEP43 CEP55 CEP57 CEP72 CERK CERS4 CES1 CETN2 CETN3 CFB CFD CFLAR CFTR CHAC1 CHAT CHD8 CHEK1 CHEK2 CHIA CHIC2 CHKA CHKB CHMP2A CHN1 CHRAC1 CHRM1 CHRM2 CHRM3 CHRM4 CHRM5 CHRNA1 CHRNA10 CHRNA2 CHRNA3 CHRNA4 CHRNA5 CHRNA6 CHRNA7 CHRNA9 CHRNB1 CHRNB2 CHRNB3 CHRNB4 CHRND CHRNE CHRNG CHUK CIAO3 CIRBP CISD1 CISH CKB CKS1B CLASRP CLCN5 CLCN6 CLCN7 CLCNKA CLEC16A CLK1 CLK3 CLK4 CLN3 CLOCK CLPB CLPP CLTC CMPK1 CNOT3 CNOT4 CNOT7 CNOT8 CNR1 CNR2 COG4 COG7 COL13A1 COL4A2 COMT COP1 COPA COPB2 COPS2 COPZ1 COQ3 COQ8A COQ8B CORO1A COXFA4 CP CPNE3 CPT1A CPT1B CPT2 CRABP2 CRADD CRAT CREB1 CREB3L1 CREB3L2 CREB3L4 CREBBP CREBL2 CREG1 CRELD2 CRK CRKL CROT CRTAP CRY1 CRYAA CRYZ CSAD CSF1 CSF1R CSF2RB CSF3 CSK CSNK1A1 CSNK1A1L CSNK1D CSNK1E CSNK1G2 CSNK1G3 CSNK2A1 CSNK2B CSRP1 CTBP1 CTCF CTDSP1 CTH CTLA4 CTNNAL1 CTNNB1 CTNNBIP1 CTNS CTPS1 CTRB2 CTSH CTSK CTSL CTTN CXADR CXCL1 CXCL12 CXCL2 CXCR2 CXCR4 CYB5A CYB5B CYC1 CYCS CYP11A1 CYP11B1 CYP11B2 CYP17A1 CYP19A1 CYP1A2 CYP1B1 CYP24A1 CYP2A6 CYP2B6 CYP2C19 CYP2C8 CYP2D6 CYP2E1 CYP2J2 CYP3A4 CYP3A5 CYP3A7 CYP51A1 CYSLTR1 CYSLTR2 CYTH1 DACH2 DAGLA DAGLB DAP DAPK3 DARS1 DAXX DBH DBI DCK DCLRE1B DCPS DCTN6 DCUN1D4 DDB1 DDB2 DDIT3 DDIT4 DDOST DDR1 DDR2 DDX10 DDX49 DDX5 DECR1 DEK DFFA DGKD DHCR7 DHH DHODH DHRS2 DHRS3 DHRS7 DHX16 DHX29 DHX8 DHX9 DICER1 DIDO1 DIPK1A DKC1 DLGAP5 DLX2 DLX3 DMD DMRTB1 DMTF1 DNA2 DNAJA3 DNAJB2 DNAJB6 DNAJB9 DNAJC1 DNAJC12 DNAJC15 DNMT1 DNMT3B DNPEP DNTTIP2 DPP4 DR1 DRC8 DRD1 DRD2 DRD3 DRD4 DRD5 DROSHA DSE DTNA DTX1 DTX2 DTX3L DUSP1 DUSP14 DUSP22 DUSP7 DUSP9 DUT DVL1 DVL2 DYNLL1 DYRK1A DYRK3 E2F1 E2F6 E2F8 EAPP EBF1 EBP ECD ECH1 ECSIT EDEM1 EDN1 EDNRA EDNRB EED EFCAB14 EFNB2 EFNB3 EGFR EGLN1 EGR1 EGR2 EHHADH EHMT1 EHMT2 EIF2AK1 EIF2AK2 EIF2AK3 EIF2B2 EIF2B3 EIF2B5 EIF2S1 EIF2S2 EIF3H EIF4G1 EIF5A EIF6 ELANE ELF1 ELF3 ELK1 ELOVL4 EMD ENO1 ENOPH1 ENOSF1 ENPP1 ENTPD1 ENTPD2 ENTPD3 ENTPD6 EP300 EPAS1 EPB41L2 EPC1 EPCAM EPHA2 EPHA3 EPHA4 EPHA7 EPHB2 EPHB4 EPHB6 EPN2 EPO EPOR ERAP1 ERBB2 ERBB3 ERBB4 ERCC1 ERCC2 ERCC4 ERCC5 ERCC6L ERGIC1 ERGIC2 ERH ERLIN1 ESPL1 ESR1 ESR2 ESRRA ESRRB ESRRG ESS2 ESYT1 ETFA ETFB ETNK1 ETS1 ETS2 ETV1 ETV4 ETV5 EWSR1 EXOSC4 EXOSC8 EXT1 EXT2 EZH1 EZH2 F10 F11 F12 F2 F2R F2RL1 F9 FABP6 FADD FADS1 FADS2 FADS3 FAH FAM3C FANCA FANCF FAP FAS FASN FAT1 FBRS FBXL19 FBXO21 FBXO5 FBXO7 FCGR2A FDFT1 FDPS FDX1 FDX2 FDXR FEN1 FER FES FEZ2 FFAR1 FFAR4 FGA FGB FGF2 FGF9 FGFR1 FGFR2 FGFR3 FGFR4 FGFRL1 FGG FKBP3 FKBP8 FLI1 FLT1 FLT3 FLT4 FNTA FNTB FOLR1 FOSL1 FOSL2 FOXA1 FOXA3 FOXF2 FOXJ3 FOXM1 FOXN3 FOXO1 FOXO3 FOXO4 FOXP4 FOXQ1 FOXR1 FPGS FPR1 FRAT1 FRAT2 FSD1 FST FTSJ1 FUS FXYD2 FZD2 FZD4 FZD5 FZD6 FZD7 FZD8 G3BP1 G6PC1 G6PD GAA GABARAPL1 GABBR1 GABBR2 GABRA1 GABRA2 GABRA3 GABRA4 GABRA5 GABRA6 GABRB1 GABRB2 GABRB3 GABRD GABRE GABRG1 GABRG2 GABRG3 GABRP GABRQ GABRR1 GABRR2 GABRR3 GADD45A GADD45B GAK GALC GALNS GALT GAMT GARRE1 GAS6 GAS7 GAST GATA1 GATA2 GATA3 GATA6 GATAD1 GATAD2A GBF1 GBGT1 GBP2 GCA GCAT GCDH GCGR GCK GCLC GCLM GDI1 GDPD5 GET3 GFOD1 GFOD2 GGCT GGCX GGPS1 GGT1 GH1 GHR GIPC1 GIT1 GLA GLDC GLI1 GLI3 GLIS3 GLOD4 GLRA1 GLRA2 GLRA3 GMDS GMEB1 GMEB2 GMPR2 GMPS GNA11 GNA12 GNA13 GNAI1 GNAI2 GNAQ GNE GNG5 GNGT2 GNPTAB GNRH1 GNRHR GPATCH8 GPBAR1 GPER1 GPR101 GPR137 GPR139 GPR141 GPR150 GPR151 GPR152 GPR153 GPR156 GPR158 GPR160 GPR174 GPR176 GPR179 GPR18 GPR19 GPR26 GPR34 GPR35 GPR37 GPR39 GPR62 GPR78 GPR82 GPR83 GPR84 GPRC5A GPRC5C GPRC6A GPSM2 GPX1 GPX2 GPX3 GPX4 GPX7 GRB2 GREB1 GRIA1 GRIA2 GRIA3 GRIA4 GRIK1 GRIK2 GRIN1 GRIN2A GRIN2B GRIN2C GRIN2D GRIN3A GRIN3B GRK5 GRM1 GRM2 GRM3 GRM4 GRM5 GSDMB GSK3A GSK3B GSTP1 GTF2E2 GTF2F2 GTF2H2 GTF2H3 GTF3C2 GUCY1A1 GUCY1B1 GUK1 GUSB GYG1 GYS1 H2AZ2 H2BC12 H2BC5 HACD3 HADH HADHB HAGH HAL HARS1 HAVCR1 HBE1 HBP1 HCAR1 HCAR2 HCFC2 HCK HCN1 HCN2 HCN3 HCN4 HCRTR1 HCRTR2 HDAC1 HDAC10 HDAC11 HDAC2 HDAC3 HDAC4 HDAC5 HDAC6 HDAC7 HDAC8 HDAC9 HDGFL3 HEATR1 HEBP1 HERC6 HERPUD1 HES5 HEXB HFE HGS HHEX HIC2 HIF1A HIF1AN HIPK1 HLA-A HLA-DMB HLA-DPA1 HLA-DPB1 HLA-DQA1 HLA-DQB1 HLA-DRB3 HLA-DRB4 HLA-DRB5 HLCS HLF HMBOX1 HMGA1 HMGB1 HMGB3 HMGB4 HMGCR HMGCS1 HMGCS2 HMGN3 HMGN4 HMGN5 HMMR HMOX2 HNF1B HNF4A HNF4G HOMEZ HOPX HORMAD2 HOXA1 HOXA10 HOXA2 HOXA5 HOXA6 HOXA9 HOXB2 HOXB4 HOXB5 HOXB7 HOXC10 HOXC4 HOXC9 HPD HPGD HPSE HRAS HRH1 HRH2 HRH3 HRH4 HS2ST1 HS3ST3A1 HSD17B1 HSD17B10 HSD17B11 HSD17B2 HSD17B4 HSD17B7 HSD17B8 HSF1 HSF2 HSF5 HSP90AB1 HSP90B1 HSPA14 HSPA1A HSPA1B HSPA2 HSPA5 HSPA8 HSPA9 HSPD1 HSPG2 HTATIP2 HTATSF1 HTR1A HTR1B HTR1D HTR1E HTR1F HTR2A HTR2B HTR2C HTR3A HTR3B HTR4 HTR5A HTR6 HTR7 HTRA1 HYAL1 HYAL2 HYOU1 IARS2 ICAM1 ID1 ID2 IDH1 IDH3A IDO1 IFI16 IFI30 IFNAR2 IFNB1 IFNG IFNGR1 IFNGR2 IGBP1 IGF1 IGF1R IGF2BP1 IGF2BP2 IGFBP2 IGFBP3 IGFBP6 IGFBP7 IGHMBP2 IHH IKBKB IKBKE IKZF5 IL10 IL10RB IL11RA IL12A IL12B IL13RA1 IL15 IL18RAP IL1B IL1R1 IL1R2 IL1RAP IL2 IL20 IL23R IL2RB IL4 IL4R IL5 IL6ST ILF2 ILK IMPA1 IMPA2 IMPDH1 IMPDH2 ING3 INHBE INPP4B INPP5D INPPL1 INS INSIG1 INSR INTS3 IP6K2 IPO4 IQGAP1 IRF1 IRF2 IRF5 IRF6 IRF7 IRGM IRS1 IRS2 ISG20 ISL1 ISOC1 ISX ITFG1 ITGA1 ITGA2 ITGA3 ITGAV ITGB1 ITGB3 ITGB5 ITK ITPK1 ITPKA ITPR1 ITPR2 ITPR3 ITSN1 JADE3 JAK1 JAK2 JAK3 JAZF1 JMJD6 JOSD1 JUN JUNB KARS1 KAT2B KAT5 KAT6A KAT6B KAT7 KBTBD2 KCNA1 KCNA10 KCNA3 KCNA5 KCNA7 KCND2 KCND3 KCNH1 KCNH2 KCNJ1 KCNJ10 KCNJ11 KCNJ12 KCNJ5 KCNJ8 KCNK1 KCNK2 KCNK9 KCNMA1 KCNN1 KCNN2 KCNQ1 KCNQ2 KCNQ3 KCNQ4 KCNT1 KCNT2 KCNU1 KCTD12 KCTD16 KCTD5 KDELR2 KDELR3 KDM3A KDM4A KDM4C KDM5A KDM5B KDM6B KDR KHDRBS1 KIAA0753 KIF11 KIT KITLG KLF2 KLF3 KLF4 KLF7 KLHDC2 KLHL21 KLK6 KLRC1 KMT2A KMT2C KNDC1 KNG1 KPNB1 KRAS KREMEN1 KRT12 KRT25 KRT26 KRT7 KRT8 KSR2 KTN1 KYNU LAMA3 LAMP2 LARS1 LASP1 LBR LCK LCMT1 LDHA LEF1 LGALS3 LGALS8 LGR5 LGR6 LHX2 LHX9 LIAS LIF LIG1 LIMK2 LIN28B LIPA LIPC LIPE LIPF LIPG LIPH LIPT1 LMNA LMNB2 LMO4 LNPEP LPAR1 LPAR2 LPAR3 LPAR6 LPL LPXN LRAT LRP10 LRRC18 LRRC40 LRRC41 LRRK1 LRRK2 LRSAM1 LSM2 LSM5 LSM6 LTB4R LTBR LTK LYN LYPLA1 LZIC MACF1 MAD2L1BP MAF MAFG MAGED1 MALT1 MAN2A2 MAN2B1 MAOA MAOB MAP2 MAP2K1 MAP2K2 MAP2K4 MAP2K5 MAP2K6 MAP2K7 MAP3K1 MAP3K14 MAP3K2 MAP3K4 MAP3K5 MAP3K7 MAP3K8 MAP4 MAP4K5 MAP7 MAPK1 MAPK10 MAPK11 MAPK12 MAPK13 MAPK14 MAPK3 MAPK7 MAPK8 MAPK8IP1 MAPK9 MAPKAPK2 MAPKAPK3 MAPKAPK5 MAPT MARK4 MAS1L MAST2 MAST4 MAT1A MAT2A MAX MBNL2 MBTPS1 MCCC1 MCCC2 MCHR2 MCL1 MCM3 MCM5 MCM6 MCM8 MCOLN1 MDH1 MDH2 MDM2 MDM4 ME1 ME2 ME3 MED1 MED12L MED15 MED21 MED26 MED28 MED4 MEF2C MELK MEN1 MEOX2 MESP1 MEST MET METAP2 METTL14 METTL4 MFHAS1 MGAM MGAT1 MGAT4A MGMT MGST2 MICALL1 MIF MITF MIXL1 MKNK1 MKNK2 MKX MLH1 MLLT10 MLLT6 MMP1 MMP12 MMP13 MMP14 MMP2 MMP25 MMP3 MMP7 MMP8 MNAT1 MOK MORF4L1 MORF4L2 MPDZ MPHOSPH9 MPI MPZL1 MRGPRX1 MRGPRX2 MRGPRX3 MRGPRX4 MRPL18 MSH2 MSH5 MSL3 MSMO1 MSRA MST1R MSX1 MTA3 MTAP MTERF3 MTF2 MTHFD1 MTNR1A MTOR MTR MTRR MTSS1 MTX2 MXD3 MXD4 MXI1 MYBL2 MYC MYCN MYD88 MYLIP MYLK MYNN MYO10 NAA25 NAB1 NAB2 NADSYN1 NAE1 NAGA NAMPT NARS1 NASP NAT1 NAT10 NBN NBR1 NCAPD2 NCOA1 NCOA2 NCOA3 NCOA4 NCOR2 NDFIP1 NDRG1 NDUFA1 NDUFA5 NDUFA9 NDUFAB1 NDUFAF4 NDUFB1 NDUFB3 NDUFB8 NDUFS3 NDUFS4 NDUFV2 NECTIN2 NEK6 NEK7 NEK9 NET1 NEU1 NFAT5 NFATC2 NFE2L1 NFIB NFKB1 NFKB2 NFKBIA NFKBIB NFKBIE NFRKB NFYB NGRN NIFK NISCH NIT1 NKIRAS1 NKX2-1 NKX2-3 NME4 NME9 NMUR2 NNMT NOCT NOD1 NOL3 NOLC1 NOS1 NOS2 NOSIP NOTCH1 NOTCH2 NOX1 NPBWR1 NPC1 NPC1L1 NPEPL1 NPEPPS NPFFR2 NPRL2 NPSR1 NPTN NPY1R NPY5R NQO1 NQO2 NR0B1 NR0B2 NR1D2 NR1H2 NR1H3 NR1H4 NR1I2 NR1I3 NR2C2 NR2F2 NR2F6 NR3C1 NR3C2 NR4A1 NR5A1 NR5A2 NRBF2 NRBP1 NRG1 NRIP1 NSD1 NT5C2 NT5E NTAN1 NTRK1 NTRK2 NTSR1 NUCB2 NUCKS1 NUDT5 NUDT6 NUDT9 NUMA1 NUMB NUP62 NUP88 NUP93 NVL NXF1 OAT OAZ1 OAZ2 OGDH OGG1 OLIG3 OPA1 OPN3 OPN4 OPN5 OPRD1 OPRK1 OPRL1 OPRM1 OR52B2 OR5W2 ORC1 ORM1 ORMDL3 OSR2 OTUD3 OTUD7A OTX1 OVCA2 OVOL2 OXER1 OXT P2RX1 P2RX7 P2RY12 P2RY8 P3H2 P4HA1 P4HA2 P4HB P4HTM PACSIN3 PAF1 PAH PAICS PAK1 PAK2 PAM PANK2 PANX1 PANX2 PANX3 PAPOLA PAPSS1 PARK7 PARL PARN PARP1 PARP15 PARP2 PARP3 PARP4 PBK PBX4 PBXIP1 PCCA PCGF1 PCGF3 PCGF5 PCGF6 PCK1 PCMT1 PCSK9 PDAP1 PDE10A PDE11A PDE1A PDE1C PDE3A PDE3B PDE4A PDE4B PDE4C PDE4D PDE5A PDE6A PDE6B PDE6C PDE6G PDE6H PDE7A PDE7B PDE8A PDGFRA PDGFRB PDHA1 PDHX PDIA4 PDK1 PDPK1 PDS5A PDS5B PDX1 PEBP1 PER2 PFAS PFDN2 PFKFB3 PFKL PGBD1 PGF PGK1 PGR PGRMC1 PHACTR1 PHB1 PHB2 PHF1 PHF10 PHF11 PHF19 PHF2 PHF21B PHF23 PHF5A PHKA1 PHKB PHKG2 PHLPP1 PHTF1 PHYH PI4K2B PI4KA PI4KB PIAS1 PIAS2 PIAS3 PIGA PIH1D1 PIK3C2A PIK3C3 PIK3CA PIK3CB PIK3CD PIK3CG PIK3R1 PIK3R4 PIM1 PIN1 PIP4K2C PIPOX PISD PITPNA PJA2 PKD2 PKD2L1 PKIA PKIG PKM PKN1 PKN2 PLA2G1B PLA2G2A PLA2G2D PLA2G4A PLAAT4 PLAU PLAUR PLCB1 PLCB2 PLCB3 PLCD1 PLCG1 PLCG2 PLD1 PLK1 PLK3 PLK4 PLOD2 PLP2 PLPP1 PLPP3 PLSCR1 PLXNA1 PLXNA2 PMF1 PML PMPCB PMS1 PNKP PNLDC1 PNLIP PNN PNPO PNRC1 POFUT1 POLA1 POLB POLD4 POLG POLR2A POLR2C POLR2D POLR2E POLR2H POLR2I POLR2K POLR3B POLR3C POLR3F POLR3K POLRMT PON3 POP4 POT1 POU2AF1 POU5F1 PPARA PPARD PPARG PPAT PPFIBP2 PPIB PPIE PPIF PPIH PPM1D PPM1L PPOX PPP1CA PPP1CC PPP1R14B PPP2R1A PPP2R3A PPP3R1 PPP4C PPP4R1 PPT1 PQBP1 PRAF2 PRCP PRDM1 PRDM4 PRDM7 PRDX1 PRDX5 PREB PREP PRKAA1 PRKAA2 PRKACA PRKAG3 PRKAR1A PRKAR2A PRKAR2B PRKCA PRKCB PRKCD PRKCE PRKCG PRKCI PRKCQ PRKD2 PRKDC PRKRA PRLHR PRLR PRMT2 PRNP PROC PROCR PROKR1 PROX1 PRPF4 PRPF6 PRPSAP2 PRR15L PRSS2 PRSS3 PSEN1 PSEN2 PSMA1 PSMA3 PSMA5 PSMB1 PSMB10 PSMB2 PSMB5 PSMB7 PSMB8 PSMB9 PSMD1 PSMD2 PSMD3 PSMD4 PSME1 PSMF1 PSPH PSRC1 PTAFR PTCH1 PTDSS1 PTGDR PTGDR2 PTGER1 PTGER2 PTGER3 PTGER4 PTGFR PTGR1 PTGS1 PTGS2 PTK2 PTK2B PTMS PTP4A1 PTP4A3 PTPA PTPN11 PTPN12 PTPN2 PTPN6 PTPRF PUS7L PWP1 PXK PYCR1 QDPR QPRT QRSL1 QTMAN RAB1B RAB23 RAB27A RAB3GAP1 RAB4A RAB5A RAC1 RAD50 RAD51 RAD54L RAD9A RAF1 RALBP1 RAMP1 RAN RAP1A RARA RARB RARG RARRES1 RASA1 RASD1 RASGRP1 RASGRP4 RASSF2 RASSF5 RAVER1 RB1 RBBP4 RBBP7 RBCK1 RBL2 RBM15B RBM34 RBMS1 RBMX RBP1 RBP3 RBPJ RBX1 RCCD1 RCHY1 RDH11 RDH12 RDH13 RDH14 RDH5 RDH8 REL RELA REN RET RETSAT RFC2 RFC5 RFK RFX4 RFX5 RFXANK RGS16 RGS19 RGS2 RHO RHOB RHOBTB1 RHOD RIOK2 RIPK2 RIPK3 RIPK4 RLBP1 RNASE4 RND3 RNF125 RNF14 RNF166 RNF186 RNLS ROCK1 ROCK2 RORA RORB RORC ROS1 RPA2 RPA3 RPF1 RPL10L RPL11 RPL13A RPL15 RPL19 RPL23 RPL23A RPL26L1 RPL3 RPL37 RPL39L RPL7 RPL8 RPN1 RPN2 RPS10 RPS13 RPS14 RPS15A RPS16 RPS19 RPS2 RPS27A RPS3 RPS3A RPS5 RPS6 RPS6KA1 RPS6KA2 RPS6KA3 RPS6KB1 RPS6KL1 RPS7 RPS9 RPTOR RRAGD RRM1 RRM2 RRP1B RRP8 RRS1 RSL24D1 RSU1 RTEL1 RTN2 RUFY1 RUNX1 RUVBL1 RUVBL2 RXRA RXRB RXRG RYK RYR1 RYR3 S100A11 S100A4 S100P SAP18 SCCPDH SCN10A SCN11A SCN1A SCN1B SCN2A SCN2B SCN3B SCN4A SCN4B SCN5A SCN8A SCN9A SCNN1A SCNN1B SCNN1D SCNN1G SCYL3 SDHD SEC24C SEC24D SENP2 SENP5 SERPINA5 SERPINA7 SERPINB2 SERPINB5 SERTAD3 SESN1 SET SETD1B SETD7 SF1 SF3B1 SFPQ SGK1 SHH SIAH2 SIGMAR1 SIK1 SIK3 SIM2 SIN3A SIRPG SIRT1 SIRT2 SIRT3 SIRT5 SIRT7 SIX2 SIX4 SKIC2 SLC10A1 SLC12A2 SLC12A3 SLC12A4 SLC12A5 SLC16A1 SLC16A2 SLC16A5 SLC18A1 SLC1A5 SLC1A6 SLC22A12 SLC22A2 SLC22A4 SLC25A1 SLC25A14 SLC25A20 SLC25A22 SLC25A24 SLC25A28 SLC25A4 SLC25A6 SLC27A3 SLC29A1 SLC2A4RG SLC30A2 SLC35A1 SLC35A3 SLC36A1 SLC36A4 SLC37A4 SLC38A2 SLC38A3 SLC39A6 SLC39A8 SLC47A1 SLC52A2 SLC6A11 SLC6A12 SLC6A13 SLC6A14 SLC6A2 SLC6A3 SLC6A4 SLCO1B3 SMAD2 SMAD3 SMAD4 SMAD7 SMARCC1 SMARCC2 SMC4 SMNDC1 SMURF1 SMURF2 SNAPC1 SNAPC4 SNF8 SNRK SNRPD1 SOAT1 SOAT2 SOD1 SOX2 SOX4 SP100 SPAG4 SPAG7 SPARC SPHK1 SPIC SPIRE2 SPP1 SPR SPRED2 SPRY2 SPRY4 SPTAN1 SPTLC1 SPTLC2 SPTLC3 SQLE SQOR SRC SRD5A1 SREBF1 SRGAP2 SRPRB SRSF4 SS18L1 SSBP2 SSTR1 SSTR2 SSTR3 SSX2 ST13 ST3GAL5 STAM STAM2 STAT1 STK10 STK24 STK25 STK3 STK33 STK39 STMN1 TENT4A THAP12 TLCD3A TMEM131L VEGFD WASHC5 WHR1 WHRN YBX3
